Gene lists read by software from the paper's tables and supplementary files (Rummagene). Names were converted to human gene symbols, whatever the organism studied; row order is not kept.

Genes (6): GAPDH, GDF2, IGF2, IGFBP3, IGFBP4, IGFBP5
Column: jbmr0025-2447-SD1.xls-Suppl_Table_1-Supplemental_Table_1_List_of_PCR_Primers
Caption: as PCR templates. Semiquantitative RT-PCR was carried out as described previously.(21,22,31,34,38–41) PCR primers (Supplemental **Table S1**)

Paper: PMC3179288
